Source: Rummagene, which extracts columns of genes from supplementary tables. Genes are given as human symbols even where the study used another organism, and not in the table's order.

Genes (22): ACVRL1, CD200, CD200R1, CD300C, CD300LF, CDH3, CLEC10A, CSF2RA, CTSC, CTSS, EFNA4, EZR, FLRT2, GFRA3, KYNU, MATN3, MDGA1, MSR1, NTRK2, ROBO2, SIGLEC1, SMOC2
Column: 12953_2024_236_MOESM3_ESM.xlsx-SAH_vs_Control显著性差异分析-Gene_Name

Genes (27): CCL13, CCL19, CCL2, CCL23, CCL3, CCL4, CCL8, CD244, CD40, CD5, CD8A, CDCP1, CXCL1, CXCL10, CXCL11, CXCL6, CXCL8, CXCL9, IL10RB, IL6, IL7, KITLG, LTA, MMP10, TNFRSF11B, TNFRSF9, TNFSF10
Column: 12953_2024_236_MOESM4_ESM.xlsx-SAH_vs_Control显著性差异分析-Gene_Name

Paper: PMC11600900
